Paper: PMC7321885 (part 6 of 6)
Source: Rummagene, which extracts columns of genes from supplementary tables. Genes are given as human symbols even where the study used another organism, and not in the table's order.

Column: mmc2.xlsx-CD4PROLIF-names
Genes (981): ABHD3 ABRACL ACAA2 ACAT1 ACAT2 ACOT7 ACP1 ACTB ACTG1 ACTN4 ACTR3 ACYP1 ADI1 ADRM1 AIP AK2 AKIRIN2 AKR1A1 AKR1B1 AKR7A2 ALDOA ALG5 ALOX5AP ANAPC11 ANAPC15 ANKRD39 ANP32A ANP32B ANP32E ANXA11 ANXA2 ANXA5 ANXA6 AP1S1 AP2M1 AP2S1 APMAP APOBEC3C APOBEC3G APOBEC3H ARF1 ARGLU1 ARHGDIA ARHGDIB ARL6IP1 ARL6IP4 ARL6IP6 ARPC1B ARPC2 ARPC3 ARPC4 ARPC5 ARPC5L ARPP19 ASF1B ASPM ATAD2 ATAD5 ATF3 ATOX1 ATP1B3 ATP5F1A ATP5F1B ATP5F1C ATP5F1D ATP5F1E ATP5IF1 ATP5MC1 ATP5MC2 ATP5MC3 ATP5ME ATP5MF ATP5MG ATP5MJ ATP5MK ATP5PB ATP5PD ATP5PF ATP5PO ATP6V0B ATP6V0E1 ATP6V1F ATXN10 AURKA AURKAIP1 AURKB BANF1 BARD1 BAX BBLN BCL2L12 BIRC5 BLOC1S1 BLVRA BOLA3 BRK1 BSG BST2 BUB3 BUD31 C11orf58 C12orf75 C19orf53 C1QBP C1orf35 CACYBP CALM2 CALM3 CAMTA1 CAP1 CAPG CAPN1 CAPZB CARHSP1 CBX3 CBX5 CCDC12 CCDC124 CCDC167 CCDC34 CCDC85B CCL5 CCNA2 CCNB1 CCNB2 CCT2 CCT3 CCT4 CCT5 CCT6A CCT7 CCT8 CD320 CD3D CD3G CD52 CD63 CD74 CD82 CD96 CD99 CDC20 CDC37 CDC42 CDCA3 CDCA4 CDCA5 CDCA7 CDK1 CDK2AP2 CDK4 CDKN2A CDKN3 CDT1 CDV3 CENPE CENPF CENPH CENPK CENPM CENPN CENPP CENPU CENPW CEP55 CFL1 CHCHD2 CHMP4A CHMP5 CIAO2A CIAO2B CISD3 CKAP2L CKLF CKS1B CKS2 CLIC1 CLSPN CLTA CNN2 COA1 COMMD1 COMMD3 COMMD7 COMMD8 COPE COPS6 COPS9 CORO1A CORO1B COTL1 COX16 COX17 COX20 COX5A COX5B COX6A1 COX6B1 COX6C COX7A2 COX7A2L COX7B COX7C COX8A COXFA4 CRIP1 CSNK2B CSTB CTNNAL1 CTSB CTSC CTSH CWC15 CXCL13 CXCR3 CXCR6 CYC1 CYRIB DAD1 DBI DBNL DCK DCP2 DCTN2 DCTN3 DCTPP1 DCXR DDT DDX39A DDX46 DEK DGUOK DHFR DHX29 DNAJA2 DNAJC15 DNAJC7 DNAJC8 DNAJC9 DNMT1 DNPH1 DPM2 DPY30 DRAP1 DTYMK DUSP23 DUT DYNC2I2 DYNLL1 DYNLRB1 EBP ECH1 ECHDC1 ECHS1 EDF1 EFHD2 EID1 EIF1AY EIF2S2 EIF3H EIF3I EIF3K EIF4A1 EIF5A EIF5B EIF6 ELOB ELOC EMB EMC4 EMP3 ENO1 ENSA ENTPD1 ENY2 EPSTI1 ERH ESD ETFA ETFB EWSR1 EXOSC3 EXOSC8 EZH2 FABP5 FAM174C FAM50A FANCI FBXO5 FBXO7 FDPS FEN1 FERMT3 FKBP1A FKBP8 FMC1-LUC7L2 FRG1 FYB1 GABARAP GALM GAPDH GDI2 GEM GET3 GFUS GGCT GGH GHITM GINS2 GLO1 GLRX2 GLRX5 GMFG GMNN GMPS GNAI2 GNB2 GNG2 GNG5 GNLY GPSM3 GPX4 GRB2 GSTO1 GSTP1 GTF2A2 GTF3A GTF3C6 GTSE1 GUK1 GUSB GYG1 GZMA GZMB H1-10 H1-2 H1-3 H1-4 H2AC14 H2AC20 H2AZ1 H2AZ2 H3-3A H4C3 HAUS1 HCLS1 HDAC1 HELLS HIGD1A HIGD2A HIKESHI HINT1 HINT2 HIRIP3 HLA-DMA HLA-DPA1 HLA-DPB1 HLA-DQA1 HLA-DQA2 HLA-DQB1 HLA-DRA HLA-DRB1 HLA-DRB5 HMGA1 HMGB1 HMGB2 HMGB3 HMGN1 HMGN2 HMGN3 HMMR HNRNPA1 HNRNPA2B1 HNRNPA3 HNRNPAB HNRNPC HNRNPD HNRNPDL HNRNPF HNRNPH3 HNRNPK HNRNPM HNRNPR HNRNPU HP1BP3 HPRT1 HSBP1 HSD17B10 HSP90AA1 HSPA1B HSPB1 HSPD1 HSPE1 HSPH1 ID2 IDH2 IDH3B IFI16 IFI27L1 IFI27L2 IFNG IFT25 IL2RG IL32 ILF2 ISG15 ISOC2 ITGAE ITGB1BP1 ITGB2 ITGB7 ITM2A ITPA JPT1 JTB JUN KATNBL1 KHDRBS1 KIF20B KIF22 KIFC1 KPNA2 KPNB1 KRT10 LAGE3 LAMTOR2 LAMTOR4 LAMTOR5 LAP3 LBR LCK LCP1 LDHA LDHB LGALS1 LGALS3 LIMS1 LMAN2 LPXN LRRFIP1 LSM1 LSM10 LSM14A LSM2 LSM3 LSM4 LSM5 LSM7 LSP1 LY6E MACROH2A1 MAD2L1 MAD2L2 MAF1 MAGOH MANF MAPRE1 MCM3 MCM5 MCM6 MCM7 MDH1 MEA1 MEAF6 MED10 MED30 MELK METAP2 MFNG MGAT1 MICOS10 MIS18BP1 MITD1 MKI67 MPC1 MPC2 MRPL14 MRPL16 MRPL18 MRPL19 MRPL20 MRPL22 MRPL23 MRPL27 MRPL33 MRPL4 MRPL41 MRPL51 MRPL52 MRPL57 MRPS34 MRPS6 MSN MT-CO3 MT-ND6 MT1E MT1X MT2A MTDH MTF2 MYH9 MYL12A MYL12B MYL6 MZT1 MZT2A MZT2B NAA10 NAA38 NAP1L1 NAP1L4 NASP NDC80 NDUFA1 NDUFA11 NDUFA12 NDUFA13 NDUFA2 NDUFA3 NDUFA6 NDUFA8 NDUFA9 NDUFAB1 NDUFAF3 NDUFAF8 NDUFB1 NDUFB10 NDUFB11 NDUFB2 NDUFB3 NDUFB4 NDUFB6 NDUFB7 NDUFB9 NDUFC2 NDUFS4 NDUFS5 NDUFS6 NDUFS7 NDUFS8 NDUFV1 NEDD8 NELFE NENF NHP2 NICOL1 NME1 NONO NOP10 NOP56 NPM1 NPM3 NRBP1 NSD3 NSMCE1 NUCB2 NUCKS1 NUCLEOLIN NUDC NUDCD2 NUDT1 NUDT21 NUDT5 NUF2 NUSAP1 NUTF2 OASL OAZ1 OCIAD2 OLA1 ORC6 OSTC OSTF1 P4HB PA2G4 PAFAH1B3 PARK7 PARP1 PAXX PCBP2 PCLAF PCMT1 PCNA PDAP1 PDCD1 PDCD10 PDCD5 PDCD6 PDHB PDIA6 PET100 PFDN1 PFKL PFN1 PGAM1 PGK1 PGLS PHB1 PHB2 PHF19 PHPT1 PIN1 PIN4 PKM PKMYT1 PLEKHJ1 PLGRKT PLP2 PMAIP1 PMF1 PMVK PNISR PNN POLD2 POLR1H POLR2E POLR2F POLR2G POLR2H POLR2J POLR2K POLR2L POLR3K POMP POP5 PPA1 PPDPF PPIA PPIB PPIG PPIL3 PPM1G PPP1CA PPP1CC PPP1R18 PPP1R7 PPP2R1A PPP4C PRC1 PRDX1 PRDX2 PRDX3 PRDX5 PRDX6 PRELID1 PRELID3B PRIM1 PRKAG1 PRMT1 PRP4K PRPF40A PSIP1 PSMA1 PSMA3 PSMA4 PSMA5 PSMA7 PSMB1 PSMB10 PSMB2 PSMB3 PSMB5 PSMB6 PSMB7 PSMB8 PSMB9 PSMC2 PSMC3 PSMC5 PSMD1 PSMD14 PSMD2 PSMD4 PSMD7 PSMD8 PSMD9 PSME1 PSME2 PSMG2 PTGES3 PTMA PTMS PTP4A2 PTPRCAP PTTG1 PUF60 PXMP2 PYCARD PYURF RAB11A RAB5IF RAC1 RAC2 RACGAP1 RAD21 RAD23A RAD51AP1 RALBP1 RALY RAN RANBP1 RBBP4 RBBP7 RBM17 RBM25 RBM3 RBM42 RBMX RBPJ RBX1 RCN2 RECQL REEP5 REL RER1 RFC1 RFC2 RFC4 RFXANK RGS10 RGS2 RHEB RHOA RHOG RMI2 RNASEH2A RNASEH2B RNASEH2C RNF167 RNF7 RNPS1 ROMO1 RPA2 RPA3 RPL26L1 RPL35 RPLP0 RPLP1 RPN1 RPN2 RPS19BP1 RPS27L RPSA RPSA2 RRM1 RRM2 RSRC1 RSRC2 RTF1 RTF2 RTN3 RTRAF S100A10 S100A11 S100A4 S100A6 SAC3D1 SAE1 SCP2 SDF2L1 SDHA SDHD SEC11A SEC11C SEC61B SEC61G SELENOH SELENOT SERBP1 SERF2 SET SF3A2 SF3B1 SF3B2 SF3B5 SF3B6 SFPQ SFT2D1 SGO1 SGO2 SH3BGRL3 SH3KBP1 SIGIRR SIRPG SIT1 SIVA1 SKA2 SKAP1 SLBP SLC25A11 SLC25A3 SLC25A39 SLC25A5 SLF1 SLIRP SLTM SMARCE1 SMC1A SMC2 SMC3 SMC4 SMCO4 SMIM19 SMS SNF8 SNRNP25 SNRNP40 SNRNP70 SNRPA1 SNRPB SNRPB2 SNRPC SNRPD1 SNRPD2 SNRPD3 SNRPE SNRPF SNRPG SNX2 SP100 SPC25 SPCS2 SPCS3 SPPL2A SRA1 SREK1 SRI SRP14 SRP72 SRP9 SRRM1 SRSF11 SRSF2 SRSF3 SRSF4 SRSF9 SS18L2 SSB SSBP1 SSNA1 SSR2 SSR3 SSRP1 STMN1 STMP1 STOML2 STUB1 STX10 SUB1 SUCLG1 SUMO1 SUMO2 SUMO3 SUPT16H SVIP SYNCRIP TACC3 TADA3 TAF12 TAF9 TAGLN2 TALDO1 TAP1 TBC1D10C TBCA TBCB TCEA1 TCP1 TESC TEX30 TFDP1 THOC3 THOC7 THRAP3 TIMM13 TIMM8B TIPRL TK1 TLE5 TLN1 TMBIM6 TMED9 TMEM106C TMEM109 TMEM14B TMEM14C TMEM160 TMEM167A TMEM208 TMEM256 TMEM258 TMEM50A TMPO TMSB10 TMSB4X TNFRSF18 TOMM22 TOP2A TP53I13 TPGS2 TPI1 TPM3 TPM4 TPR TPX2 TRAPPC1 TRAPPC2L TRAPPC4 TRIR TRMT112 TROAP TSG101 TSPO TSTD1 TUBA1B TUBA1C TUBA4A TUBB TUBB4B TUFM TXN TXNDC12 TXNDC17 TYMP TYMS U2AF1 UBB UBE2A UBE2C UBE2D2 UBE2I UBE2L3 UBE2L6 UBE2N UBE2T UBE2V2 UBL5 UBXN4 UCP2 UFD1 UPF3B UQCC2 UQCR10 UQCRB UQCRC1 UQCRFS1 UQCRH UQCRQ USP1 UTP18 VAMP8 VBP1 VCF1 VCP VDAC1 VDAC2 VDAC3 VIM VMP1 VPS29 VRK1 WBP11 WDR1 WDR76 WDR83OS XRCC5 XRCC6 YAF2 YBX1 YEATS4 YIPF5 YWHAB YWHAE YWHAH YWHAQ YY1 ZCRB1 ZDHHC12 ZNF706 ZNHIT1 ZWINT

Column: mmc5.xlsx-Branch_point_1_DE_signatures-names
Caption: q < 0.05; heatmap of clusters and branches in Figure 5E; branch-specific signatures in **Table S5**  Table S5. All Signatures Obtained from Hierarchical Clustering of Differentially Expressed Genes between Branches, Based on BEAM Analysis for Branchpoint 1 (Cytotoxic) from Pseudotime Analysis of scRNA-Seq Data from All 7 Samples as in Figures 5D and 5E, Related to Figure 5Cluster identifiers refer to the arbitrary clusters listed at the top of the heatmap in Figure 5E
Genes (1151): AAK1 ABCB1 ABCD2 ABHD3 ABLIM1 ABRACL ACOT2 ACOT9 ACP5 ACTB ACTG1 ACTG2 ADAM19 ADAMTS17 ADCY4 ADGRG1 ADI1 ADK ADPGK ADPRM ADRB2 ADRM1 ADTRP AKAP9 AKIP1 AKT3 ALDOA ALOX5AP AMTN ANAPC11 ANAPC16 ANKRD10 ANKRD28 ANP32A ANXA1 ANXA11 ANXA2 ANXA5 ANXA7 AOAH AP2S1 APBA2 APLP2 APOBEC3G AQP3 ARF6 ARHGDIB ARID5B ARL4A ARL6IP1 ARL6IP5 ARPC1B ARPC2 ARPC3 ARPC5 ARPP19 ARSB ASB2 ASPM ASXL1 ATL1 ATOX1 ATP1B1 ATP2B4 ATP5F1A ATP5F1C ATP5F1E ATP5IF1 ATP5MC1 ATP5MC2 ATP5MC3 ATP5ME ATP5MF ATP5MG ATP5MJ ATP5MK ATP5PB ATP5PD ATP5PF ATP5PO ATP6V0B ATP6V0E1 ATP6V1D ATP6V1F ATP6V1G1 ATRX ATXN7 AURKAIP1 AUTS2 BACH1 BAG3 BATF BAX BAZ1B BBLN BBOF1 BCL7B BEX3 BHLHE40 BIRC3 BRI3 BRIP1 BRK1 BST2 BTBD10 BTG3 BTLA BUB1 C10orf67 C12orf57 C12orf75 C19orf53 C1QTNF6 C1orf21 C1orf56 C2CD2 CACYBP CADM1 CALM3 CAMKK1 CAPG CAPZA2 CARD16 CARHSP1 CASP1 CASP6 CBX3 CCDC107 CCDC120 CCDC124 CCDC142 CCDC167 CCDC184 CCDC32 CCDC74A CCDC88A CCDC90B CCL20 CCL4 CCL4L1 CCL4L2 CCL5 CCM2 CCND2 CCNG2 CCNH CCR6 CCT3 CCT6A CD2 CD27 CD3D CD40LG CD52 CD53 CD58 CD59 CD6 CD63 CD69 CD7 CD70 CD74 CD79B CD81 CD82 CD8A CD99 CDKN2A CDKN2C CDRT4 CEACAM21 CENPM CENPO CENPU CEP78 CES1 CFAP157 CFLAR CGAS CHCHD1 CHCHD2 CHD7 CHI3L2 CHMP2A CHMP5 CHORDC1 CHST10 CHST7 CHURC1 CIAO2B CIAPIN1 CIPC CIRBP CISD3 CKLF CLEC2B CLIC1 CLK1 CMSS1 CMTM3 CMTM6 CMTM7 CNIH1 CNOT6L CNPY2 COA3 COA6 COMMD1 COMMD3 COMMD7 COMT COPE COPS6 COPZ1 CORO1B CORO6 COTL1 COX16 COX17 COX20 COX5A COX5B COX6A1 COX6B1 COX6C COX7A2 COX7A2L COX7B COX7C COX8A COXFA4 CPNE2 CPNE7 CPT1B CRACDL CRADD CREB3L2 CRIP1 CRTAM CRYL1 CSF1 CSNK1A1 CSNK1G3 CST7 CSTB CSTF2 CTCF CTLA4 CTNNA1 CTSA CTSC CTSW CUL9 CUTA CWC15 CXCL13 CXCR3 CXCR4 CYB5A CYC1 CYTIP DBI DBNL DCPS DDHD1 DDX43 DEDD2 DENND10 DENND3 DENND5A DGKE DGUOK DIRAS3 DKK3 DMAC1 DNAH1 DNAJA1 DNAJA4 DNAJB1 DNAJB4 DNAJC15 DNAJC7 DNAJC8 DNASE2 DNPH1 DOK2 DOK5 DPP7 DPY19L2 DPY30 DRG2 DSTN DUSP1 DUSP10 DUSP2 DUSP4 DUSP5 DYNC1I2 DYNLL1 DYNLRB1 EBI3 ECH1 EDF1 EEF1G EFHC1 EID1 EIF1 EIF2S1 EIF3H EIF3I EIF4G2 ELL2 ELOB EMC6 EME1 ENC1 ENO1 ENTPD1 EOMES EPB41L2 EPB42 EPHX2 EPSTI1 ERC1 ERH ERP44 ETFB ETHE1 ETV7 EXOSC1 F2R F5 FAM107B FAM174B FAM174C FAM177A1 FAM3C FANCM FANK1 FAS FAU FBLN7 FBXO43 FCGR3A FCMR FCRL6 FGF22 FGFBP2 FGR FHIP2B FIP1L1 FKBP11 FKBP1A FKBP3 FOSB FOXP3 FRMD4B FTH1 FTL FUBP1 FXYD5 G0S2 GABARAP GADD45A GADD45B GALM GALNT12 GAPDH GATA3 GBP2 GBP5 GCNT1 GEM GET3 GGCT GIMAP4 GIMAP5 GIMAP7 GK GLO1 GLRX GLRX3 GLUL GNA15 GNG5 GNG5B GNLY GPR171 GPR18 GPR65 GPX1 GPX4 GRB2 GRSF1 GSTO1 GTF2H5 GTF3C6 GTPBP8 GYG1 GZMA GZMB GZMH GZMK GZMM H2AC8 HACD1 HAPLN3 HDAC1 HDIP1 HEY1 HGSNAT HIBCH HIGD1A HINT1 HLA-A HLA-B HLA-C HLA-DMA HLA-DPA1 HLA-DQA1 HLA-DRB1 HLF HMGN1 HNRNPA2B1 HNRNPA3 HNRNPC HNRNPK HNRNPM HOPX HOXB2 HPGD HPRT1 HS3ST3B1 HS6ST1 HSBP1L1 HSD17B10 HSP90AA1 HSP90AB1 HSP90B1 HSPA1A HSPA1B HSPA6 HSPB1 HSPD1 HSPE1 HSPH1 HTATIP2 HTRA4 HYAL2 ICA1 ICOS ID1 ID2 ID3 IER2 IFI27 IFI6 IFIT2 IFNGR1 IFT27 IGFLR1 IK IKZF2 IL10RB IL18R1 IL1R2 IL23A IL2RA IL2RB IL2RG IL32 IL4 IL4R IL7R IMMP1L INCENP ING2 INPP1 INPP5F IREB2 ISCU ISG15 ISOC1 ITFG1 ITGA1 ITGAE ITGAM ITM2A ITM2C IZUMO4 JAK1 JAML JPT1 JUN KARS1 KCND3 KCNN4 KCTD20 KDSR KIAA2013 KIF15 KIF20B KIF4A KIF5B KIFC1 KLF2 KLF3 KLRB1 KLRD1 KLRF1 KLRG1 KNL1 KPNA5 KRT10 KRT86 LAG3 LAIR2 LAMP1 LAMP2 LAMTOR1 LAMTOR2 LAMTOR4 LAMTOR5 LAPTM4B LAT LAX1 LAYN LBH LCAT LCK LDAH LDHB LEPROT LEPROTL1 LGALS1 LGALS3 LGR6 LIMD2 LINGO3 LITAF LMAN2 LMO4 LONP2 LRATD2 LRP12 LRPAP1 LSM2 LSM3 LSM7 LSP1 LST1 LTA LTAP1 LTB LY6E LYAR LYRM4 M6PR MACROH2A1 MACROH2A2 MAGEH1 MAN1A2 MAP3K8 MAST4 MATK MCL1 MCUB MDFIC MDH1 MEA1 MEPCE METRN METTL23 MFNG MGAT4A MICOS10 MIDN MIEN1 MIOX MMP15 MORC4 MPHOSPH8 MRPL13 MRPL15 MRPL18 MRPL20 MRPL21 MRPL23 MRPL33 MRPL37 MRPL4 MRPL41 MRPL42 MRPL51 MRPL52 MRPL54 MRPS21 MRPS26 MRPS34 MRPS6 MRPS7 MSH6 MT-ATP6 MT-CO1 MT-ND1 MT-ND3 MT1E MT1X MT2A MTDH MTERF2 MTX1 MYBL2 MYL12A MYL6 MYL6B MYOF MZB1 MZT2A N4BP2 NAA38 NACA NAGK NAMPT NAP1L1 NBEAL1 NBPF15 NCF4 NDFIP1 NDFIP2 NDUFA1 NDUFA11 NDUFA13 NDUFA3 NDUFA6 NDUFA8 NDUFAF2 NDUFAF3 NDUFB1 NDUFB10 NDUFB11 NDUFB2 NDUFB3 NDUFB4 NDUFB5 NDUFB6 NDUFB7 NDUFC2 NDUFS6 NDUFV2 NECAP2 NEDD8 NEDD9 NEK11 NFAT5 NFIA NFKBIA NICOL1 NINJ1 NINJ2 NKG7 NLRP12 NME1 NME3 NOP10 NOTCH1 NPC2 NPM3 NR4A1 NR4A2 NR4A3 NRBF2 NSD3 NUDC NUDT1 NUDT5 NUTF2 OAS1 OAT OAZ1 OCIAD2 ORC1 OST4 OTUB1 OTUD5 OTULIN OXCT1 OXR1 PAFAH1B3 PAIP2 PAK2 PARD6A PARK7 PARP1 PARP14 PARP16 PARS2 PATL2 PAX8 PBXIP1 PC PCBP1 PCMT1 PCSK1N PDAP1 PDCD6 PDE3B PDE7B PDIA6 PDK4 PEBP1 PECR PEG10 PELI1 PEX3 PFDN1 PFN1 PGK1 PGLS PGLYRP2 PHACTR2 PHLDA1 PHLDA2 PHPT1 PIK3CD PIK3R1 PIM2 PIM3 PIP4K2A PITPNC1 PKM PLAAT4 PLAC8 PLAT PLEK PLP2 PLPP1 PLXNB2 PMAIP1 PMVK POLD4 POLDIP2 POLR2E POLR2G POLR2I POLR2J POLR2L POMP POP5 POU2F2 PPA1 PPM1G PPP1CA PPP1R12A PPP1R15A PPP1R18 PPP1R7 PPP2CA PPP2R5C PPP4C PRDM2 PRDX1 PRDX2 PRDX3 PRDX5 PRELID1 PRF1 PRKAR1B PRKCB PRKCE PRKX PRMT1 PRNP PROK2 PRR13 PRRG4 PRSS23 PSMA1 PSMA5 PSMA7 PSMB1 PSMB2 PSMB3 PSMB6 PSMB7 PSMB8 PSMB9 PSMC2 PSMC3 PSMC5 PSMD11 PSMD14 PSMD4 PSMD7 PSMD8 PSME2 PTGDR PTGER2 PTGER4 PTGIS PTK7 PTMA PTP4A3 PTPN22 PTPN3 PTPN4 PTTG1 PYURF RAB10 RAB11FIP1 RAB33A RAC1 RAC2 RALY RAN RANBP1 RAP2B RASAL3 RASGEF1B RAVER2 RBIS RBPJ RBX1 RDX REL RER1 REX1BD RFFL RFK RGCC RGS10 RGS9 RHBDD2 RHOB RHOBTB2 RHOC RHOG RNASET2 RNF114 RNF125 RNF126 RNF145 RNF181 RNF19A RNFT1 ROMO1 RPL10 RPL13 RPL13A RPL14 RPL18A RPL21 RPL23 RPL23A RPL24 RPL27A RPL28 RPL3 RPL30 RPL31 RPL32 RPL34 RPL36AL RPL41 RPL6 RPL7 RPL9 RPLP1 RPLP2 RPS12 RPS14 RPS15A RPS18 RPS19 RPS2 RPS25 RPS27 RPS27A RPS27L RPS3 RPS3A RPS6 RRS1 RSBN1L RSL1D1 RSRC2 RTF1 RTKN2 RTN4IP1 RTP4 RUMY4 RWDD1 S100A11 S100A16 S100A4 S100A6 S1PR4 S1PR5 SAMD3 SAMD9 SAMD9L SAP18 SAR1B SARAF SAT1 SEC11A SEC11C SEC14L1 SEC61A2 SEC61B SEC61G SELENOH SELL SEMA3G SERF2 SERPINB2 SERPINB6 SERPINB9 SERPINE2 SERPINH1 SF3B6 SGMS2 SGO2 SH2B3 SH2D2A SH3BGRL SH3KBP1 SIRPG SIT1 SKAP1 SKP1 SLA SLAMF1 SLAMF7 SLC16A1 SLC16A11 SLC16A5 SLC25A11 SLC25A3 SLC3A2 SLC7A5 SLF1 SLTM SLX4IP SMAD5 SMAD7 SMAP2 SMARCB1 SMG7 SMS SNRPB SNRPC SNRPE SNRPG SNX10 SNX2 SNX3 SNX5 SOCS1 SOD1 SON SOS2 SOX4 SPATS2L SPCS1 SPOCK2 SPON2 SRA1 SRGN SRP14 SRP9 SRRT SRSF2 SRSF4 SSBP1 SSNA1 SSX2IP ST13 STAM STAT3 STING1 STIP1 STMP1 STN1 STOM SUB1 SUMO2 SUSD3 SVBP SYK SYNCRIP SYNE1 SYNGR2 SYTL3 TAF7 TANK TAX1BP1 TBC1D20 TBC1D32 TBC1D4 TBCA TBCB TBKBP1 TBX6 TC2N TECPR1 TFRC TGFB1 TGIF1 TGOLN2 THADA THEM4 THEMIS THEMIS2 TIGIT TIMM8B TIMP1 TMA16 TMBIM6 TMCO1 TMED10 TMED9 TMEM134 TMEM14A TMEM256 TMEM258 TMEM268 TMEM50A TMEM59 TMEM71 TMSB10 TMSB4X TNFRSF18 TNFRSF1B TNFRSF25 TNFRSF4 TNFRSF9 TNFSF10 TNIP1 TOMM5 TPI1 TPR TRAF1 TRAF3 TRAF3IP3 TRAPPC1 TRAT1 TRIB1 TRIB2 TRIM16 TRIM62 TRIM69 TRMT112 TROAP TSC22D3 TSC22D4 TSEN54 TSHZ3 TSLIG1 TSPAN13 TSTD1 TTC34 TTYH1 TUBA1A TUBA4A TUBB2A TUBGCP6 TXN TXN2 TXNDC17 TYMP TYMS UAP1 UBB UBC UBE2B UBE2D2 UBE2I UBE2L6 UBE2V2 UBL5 UBXN4 UCP2 UFC1 UGP2 ULK4 UPF2 UQCR10 UQCRB UQCRC1 UQCRC2 UQCRH UQCRQ USP15 USP36 USP48 USP51 UXS1 VAMP8 VAPA VASP VCF1 VDAC1 VIM VLDLR VMP1 VOPP1 WDR1 WDR19 WDR83OS WHR1 XCL1 XRN2 YPEL5 YWHAB YWHAE YWHAH YWHAQ ZBTB32 ZBTB38 ZC2HC1A ZC3H7A ZC3HAV1L ZCCHC17 ZCRB1 ZDHHC7 ZEB2 ZFAND2A ZFAND5 ZFP36 ZFP36L1 ZFP36L2 ZFP69 ZFR ZNF254 ZNF276 ZNF280B ZNF281 ZNF292 ZNF440 ZNF501 ZNF544 ZNF579 ZNF624 ZNF649 ZNF706 ZNF773 ZNHIT1 ZNHIT2 ZUP1
